Gene lists read by software from the paper's tables and supplementary files (Rummagene). Names were converted to human gene symbols, whatever the organism studied; row order is not kept.

Genes (6): ENO1, IGFBP2, LRG1, MANF, MAPRE1, PDIA3
Column: v1.xml-Table_2-Gene

Paper: PMC3419141
